Gene lists read by software from the paper's tables and supplementary files (Rummagene). Names were converted to human gene symbols, whatever the organism studied; row order is not kept.

Genes (7): DDR1 PLG SAA1 IL32 FABP4 S100A4 PTK2B
Column: Table_2.xlsx-Sheet1-Gene_Symbol; fonc-13-1138995.nxml--Gene_Symbol
Caption: Click here for additional data file

Genes (14): APOC3 ECM1 THBS1 APCS C4BPA SAA4 SERPINA1 SAA1 KRT1 SERPINF2 PPBP ORM1 CRP SERPINA3
Column: fonc-13-1138995.nxml--Protein_Name; Table_3.xlsx-Sheet1-Protein_Name
Caption: found that there were 14 DEPs in HCC samples compared with healthy controls ( **Table 4**)  Differentially expressed proteins (DEPs) associated with HCC metastasisp ValueCRPSERPINA1SAA1SAA4SERPINF2SERPINA3KRT1ORM1C4BPAPPBPTHBS1ECM1APCSAPOC3

Paper: PMC10110885
